Paper: PMC6249217
Gene lists read by software from the paper's tables and supplementary files (Rummagene). Names were converted to human gene symbols, whatever the organism studied; row order is not kept.

Column: 41467_2018_7463_MOESM11_ESM.xlsx-Sig_gene_lists_in_Dev_DGC-Supplementary_Data_8_Comparations_of_stomach_development_and_DGC
Caption: signaling pathways known to be involved in development and cancer (Fig. 6a, Supplementary Data **8**)  Supplementary Data 8
Genes (50): AGRN, CD36, CD44, COL1A1, COL1A2, COL3A1, COL4A1, COL4A2, COL4A6, COL5A1, COL5A2, COL6A1, COL6A2, COL6A3, COL6A5, COL6A6, DAG1, FN1, HMMR, HSPG2, ITGA1, ITGA2, ITGA3, ITGA5, ITGA6, ITGA7, ITGA8, ITGAV, ITGB1, ITGB3, ITGB4, ITGB5, LAMA2, LAMA3, LAMA4, LAMA5, LAMB1, LAMB2, LAMB3, LAMC1, LAMC2, NPNT, SDC1, THBS1, THBS3, TNC, TNN, TNXB, VTN, VWF

Column: 41467_2018_7463_MOESM11_ESM.xlsx-Sig_gene_lists_in_Dev_DGC-Unnamed_1
Caption: signaling pathways known to be involved in development and cancer (Fig. 6a, Supplementary Data **8**)  Supplementary Data 8
Genes (101): ACTB, ACTG1, ACTN1, ACTN4, AKT1, AKT2, AKT3, ARHGAP5, BRAF, CAPN2, CAV1, CAV2, CCND1, CCND2, CCND3, CDC42, COL1A1, COL1A2, COL3A1, COL4A1, COL4A2, COL4A6, COL5A1, COL5A2, COL6A1, COL6A2, COL6A3, COL6A5, COL6A6, CRKL, CTNNB1, DOCK1, EGFR, ERBB2, FLNA, FLNB, FLNC, FN1, GRB2, IGF1R, ILK, ITGA1, ITGA2, ITGA3, ITGA5, ITGA6, ITGA7, ITGA8, ITGAV, ITGB1, ITGB3, ITGB4, ITGB5, LAMA2, LAMA3, LAMA4, LAMA5, LAMB1, LAMB2, LAMB3, LAMC1, LAMC2, MAP2K1, MAPK1, MAPK3, MAPK8, MAPK9, MYL12A, MYL9, MYLK, PAK1, PAK2, PAK4, PARVA, PDGFRA, PIK3CA, PPP1CA, PPP1CB, PPP1R12A, PPP1R12B, PPP1R12C, PXN, RAF1, RAP1A, RHOA, ROCK2, SHC1, SOS1, SRC, THBS1, THBS3, TLN1, TLN2, TNC, TNN, TNXB, VASP, VAV2, VCL, VTN, VWF

Column: 41467_2018_7463_MOESM11_ESM.xlsx-Sig_gene_lists_in_Dev_DGC-Unnamed_3
Caption: signaling pathways known to be involved in development and cancer (Fig. 6a, Supplementary Data **8**)  Supplementary Data 8
Genes (49): ACTB, ACTG1, AFP, APC, BIRC5, CCND1, CCND2, CCND3, CDH1, CSNK1D, CSNK1E, CTNNA1, CTNNB1, DLG2, DLG3, DVL2, FBXW11, FZD1, FZD2, FZD7, LATS1, LLGL1, MOB1A, MOB1B, PALS1, PPP1CA, PPP1CB, PPP2CA, PPP2CB, PPP2R1A, PPP2R1B, PPP2R2A, PRKCI, SCRIB, SMAD1, SMAD2, SMAD3, SMAD4, STK3, TCF7L1, TEAD3, TGFB2, WNT5A, YWHAB, YWHAE, YWHAG, YWHAH, YWHAQ, YWHAZ

Column: 41467_2018_7463_MOESM11_ESM.xlsx-Sig_gene_lists_in_Dev_DGC-Unnamed_4
Caption: signaling pathways known to be involved in development and cancer (Fig. 6a, Supplementary Data **8**)  Supplementary Data 8
Genes (71): AKT1, AKT2, AKT3, ARRB1, ARRB2, BRAF, CACNA2D1, CASP3, CDC42, CRKL, DAXX, DUSP3, DUSP9, ECSIT, EGFR, FLNA, FLNB, FLNC, GNG12, GRB2, HSPA1A, HSPA1B, HSPA2, HSPA8, HSPB1, KRAS, MAP2K1, MAP2K3, MAP2K6, MAP2K7, MAP3K4, MAP3K5, MAP3K7, MAP4K4, MAPK1, MAPK13, MAPK14, MAPK3, MAPK7, MAPK8, MAPK8IP3, MAPK9, MAPT, MECOM, NF1, NFKB2, NRAS, PAK1, PAK2, PDGFRA, PLA2G4B, PLA2G4C, PLA2G4E, PPM1B, RAF1, RAP1A, RAPGEF2, RASA1, RELA, RPS6KA3, RPS6KA4, RRAS, SOS1, STK3, STK4, STMN1, TAB1, TAB2, TAOK3, TGFB2, TRAF2

Column: 41467_2018_7463_MOESM11_ESM.xlsx-Sig_gene_lists_in_Dev_DGC-Unnamed_5
Caption: signaling pathways known to be involved in development and cancer (Fig. 6a, Supplementary Data **8**)  Supplementary Data 8
Genes (15): ADAM17, CREBBP, CTBP1, CTBP2, DTX3L, DVL2, EP300, HDAC1, HDAC2, NCOR2, NCSTN, NOTCH1, NOTCH2, RBPJ, SNW1

Column: 41467_2018_7463_MOESM11_ESM.xlsx-Sig_gene_lists_in_Dev_DGC-Unnamed_6
Caption: signaling pathways known to be involved in development and cancer (Fig. 6a, Supplementary Data **8**)  Supplementary Data 8
Genes (25): CREBBP, CUL1, DCN, E2F4, EP300, MAPK1, MAPK3, PPP2CA, PPP2CB, PPP2R1A, PPP2R1B, RBL1, RHOA, RPS6KB1, SKP1, SMAD1, SMAD2, SMAD3, SMAD4, SMAD5, SP1, TFDP1, TGFB2, THBS1, ZFYVE16

Column: 41467_2018_7463_MOESM11_ESM.xlsx-Sig_gene_lists_in_Dev_DGC-Unnamed_7
Caption: signaling pathways known to be involved in development and cancer (Fig. 6a, Supplementary Data **8**)  Supplementary Data 8
Genes (40): APC, CACYBP, CAMK2D, CCND1, CCND2, CCND3, CHD8, CREBBP, CSNK1E, CSNK2A1, CSNK2A2, CSNK2B, CTBP1, CTBP2, CTNNB1, CUL1, DAAM1, DVL2, EP300, FBXW11, FZD1, FZD2, FZD7, GPC4, MAP3K7, MAPK8, MAPK9, NFATC4, PLCB3, RHOA, ROCK2, RUVBL1, SFRP1, SKP1, SMAD4, TBL1X, TBL1XR1, TCF7L1, VANGL2, WNT5A

Column: 41467_2018_7463_MOESM11_ESM.xlsx-Sig_gene_lists_in_Dev_DGC-Unnamed_8
Caption: signaling pathways known to be involved in development and cancer (Fig. 6a, Supplementary Data **8**)  Supplementary Data 8
Genes (38): AGRN, CD36, CD44, CD47, COL1A2, COL3A1, COL4A1, COL4A2, COL5A1, COL5A2, COL5A3, COL6A3, COL6A5, COMP, FN1, HSPG2, ITGA1, ITGA11, ITGA2, ITGA2B, ITGA5, ITGA9, ITGAV, ITGB1, ITGB3, ITGB4, ITGB5, LAMA4, LAMB1, LAMC1, THBS1, THBS2, THBS3, THBS4, TNC, TNXB, VTN, VWF

Column: 41467_2018_7463_MOESM11_ESM.xlsx-Sig_gene_lists_in_Dev_DGC-Unnamed_9
Caption: signaling pathways known to be involved in development and cancer (Fig. 6a, Supplementary Data **8**)  Supplementary Data 8
Genes (67): ACTN1, ACTN4, AKT2, ARHGAP35, CAPN2, CAV2, COL1A2, COL3A1, COL4A1, COL4A2, COL5A1, COL5A2, COL5A3, COL6A3, COL6A5, COMP, CRKL, CTNNB1, DOCK1, FN1, GRB2, ITGA1, ITGA11, ITGA2, ITGA2B, ITGA5, ITGA9, ITGAV, ITGB1, ITGB3, ITGB4, ITGB5, LAMA4, LAMB1, LAMC1, MAP2K1, MAPK1, MYLK, PAK2, PARVA, PARVB, PARVG, PDGFRB, PIK3CA, PIK3CB, PPP1CA, PPP1CB, PPP1CC, PPP1R12A, PXN, RAC2, RAP1A, RAPGEF1, THBS1, THBS2, THBS3, THBS4, TLN1, TLN2, TNC, TNXB, VASP, VAV2, VTN, VWF, XIAP, ZYX

Column: 41467_2018_7463_MOESM11_ESM.xlsx-Sig_gene_lists_in_Dev_DGC-Unnamed_11
Caption: signaling pathways known to be involved in development and cancer (Fig. 6a, Supplementary Data **8**)  Supplementary Data 8
Genes (18): CDH1, CTNNA1, CTNNB1, DLG1, DLG3, ITGB2, PPP1CA, PPP1CB, PPP1CC, PPP2R1A, PRKCI, STK3, TGFB1, WNT5A, YWHAB, YWHAG, YWHAQ, YWHAZ

Column: 41467_2018_7463_MOESM11_ESM.xlsx-Sig_gene_lists_in_Dev_DGC-Unnamed_12
Caption: signaling pathways known to be involved in development and cancer (Fig. 6a, Supplementary Data **8**)  Supplementary Data 8
Genes (44): AKT2, ARRB1, ARRB2, CASP3, CD14, CRKL, ECSIT, GNG12, GRB2, HSPA8, HSPB1, IKBKB, MAP2K1, MAP2K3, MAP3K20, MAP3K4, MAP3K7, MAP4K3, MAP4K4, MAPK1, MAPK14, MAPKAPK2, MAPKAPK3, MAX, NFKB1, PDGFRB, PLA2G4C, PLA2G4F, PPP3CB, PRKACB, PRKCB, RAP1A, RASA1, RPS6KA1, RPS6KA3, RRAS2, SOS1, STK3, STMN1, TAB1, TAB2, TAOK3, TGFB1, TGFBR2

Column: 41467_2018_7463_MOESM11_ESM.xlsx-Sig_gene_lists_in_Dev_DGC-Unnamed_13
Caption: signaling pathways known to be involved in development and cancer (Fig. 6a, Supplementary Data **8**)  Supplementary Data 8
Genes (11): CREBBP, CTBP2, DTX2, DTX3L, EP300, HDAC1, HDAC2, NCOR2, NCSTN, PSEN1, RBPJ

Column: 41467_2018_7463_MOESM11_ESM.xlsx-Sig_gene_lists_in_Dev_DGC-Unnamed_14
Caption: signaling pathways known to be involved in development and cancer (Fig. 6a, Supplementary Data **8**)  Supplementary Data 8
Genes (12): CREBBP, CUL1, DCN, EP300, LTBP1, MAPK1, PPP2R1A, RBX1, SP1, TGFB1, THBS1, ZFYVE16

Column: 41467_2018_7463_MOESM11_ESM.xlsx-Sig_gene_lists_in_Dev_DGC-Unnamed_15
Caption: signaling pathways known to be involved in development and cancer (Fig. 6a, Supplementary Data **8**)  Supplementary Data 8
Genes (24): CACYBP, CAMK2D, CREBBP, CSNK1A1, CSNK2A1, CSNK2A2, CSNK2B, CTBP2, CTNNB1, CUL1, DAAM1, EP300, MAP3K7, MMP7, PLCB2, PRKACB, PSEN1, RAC2, RBX1, RUVBL1, SFRP2, SFRP4, TBL1XR1, WNT5A
